Paper: PMC12402867
Gene lists read by software from the paper's tables and supplementary files (Rummagene). Names were converted to human gene symbols, whatever the organism studied; row order is not kept.

Column: ANIE-64-e202502470-s001.docx-0-Page
Genes (16): FAU RPS26 RPS17 RPS28 RPS16 RPS20 RPS25 HTR1E RPS24 RPS18 RPS15 RPS23 RPS27 RPS19 RPS21 RPS29
